Paper: PMC13656922
Gene lists read by software from the paper's tables and supplementary files (Rummagene). Names were converted to human gene symbols, whatever the organism studied; row order is not kept.

Column: v1.xml-Table_1-Marker
Genes (5): GATA3, PIP, SOX10, TRPS1, WT1
